Source: Rummagene, which extracts columns of genes from supplementary tables. Genes are given as human symbols even where the study used another organism, and not in the table's order.

Genes (466): RAPGEF4 NOP10 LDHA TMEM205 ERAL1 MORC4 PARD3B ADGRE3 EIF4EBP2 KDM6B PDHB SERAC1 SCGB1A1 BRDT EXOC8 MT-ND6 ARL4C POLE4 SYCP3 DEXI SPP2 NDUFB11 CHCHD4 GYS2 COX5A EIF4E MOGS ZNF853 DGCR6L ATP5MC2 CYP27B1 EIF4H TRAPPC2B AHSA1 MTSS2 SLC25A15 E2F6 RAB24 VEGFA CSRNP2 MED20 EDN3 ZNF706 ASB16 NUDT9 ZNF649 ANXA2 SLC23A1 MEPE SLC9A4 TNFRSF12A DIO1 SPTSSA ODAPH AMBP DAZL NUDT18 RNF214 ZNF654 MRPS26 PARD6A NRARP BCL2L15 ANOS1 LZTS2 HPS6 CHCHD5 CEACAM8 EREG GCSH PLSCR3 FAM217B NDUFB7 SURF4 LRRC19 ADAR CLDN14 ZSCAN12 PRKAB1 ZNF35 CITED2 RAP2A TDG OR56A1 GPATCH2 SLC25A22 BCAM RSRC2 SPATA33 ACSM1 RFXANK SST FIBP OPLAH PARM1 ARID5B TPTE2 PSMC6 ARR3 PSMB2 HAT1 CFD FRMD5 HLA-DQA1 BTBD6 GPR75 COMMD5 ARF6 PDK3 VIM RLIM ADRM1 SPARC PYCR3 SLC31A1 HMGCS1 NR1H2 MRFAP1L1 WEE2 CLDN3 ADAMTS7 GRHL1 DPM3 NEURL4 RGL4 SLC5A9 EDF1 VPS25 GNB1L PPP1R21 PLD1 PAXBP1 OPTN PCDH8 DNAJC30 GGCX HAS1 RANBP2 LCA5 AASDHPPT CCDC186 PTH DICER1 CD63 TMEM134 HADHA ZNF24 ZNF501 ZNF300 IGFBP5 RHOG LIPT1 NKIRAS2 STKLD1 CNBD1 DOLK DIRAS2 NT5C1B FNDC11 SBNO2 KPNA5 KCNK13 GPAA1 KCNQ3 MASP2 LRP1B CCT6A LIN7C FOXRED1 CXCL2 PTPMT1 EFNA1 ATP5PF MCUB CYB561D2 ACMSD ECHS1 RHOU TBCK TCFL5 EIF2S2 MMUT SIGLEC14 CHST4 GTF2E1 ZNF513 ZIK1 MKLN1 PFN2 POMC MATCAP2 UVSSA NXPE1 NEU3 CHCHD1 FJX1 TCEAL1 PI16 TRAPPC13 CD2BP2 CXCR5 NKPD1 FDX2 OR2A5 EPHB3 ZKSCAN4 DKKL1 FTCDNL1 MTG2 DUSP23 MTTP PSMA2 ATP5F1C TMEM208 ASTE1 IRF7 PDXK PSMB1 KRTCAP2 DMRT1 GSTK1 GAR1 AURKAIP1 ZNF101 TMEM121 AFF1 PDE6C ATP5F1E SNTB1 DHRS11 S100A11 SEC24B MOSPD3 PPP1R26 INTS6 B4GALT7 HEATR9 HBG1 HSDL1 DEDD KRT14 CHAC2 U2AF1L4 GSC ZNF253 IRF2BP1 ATP5MG MTMR4 MIXL1 POLR3E SPINK6 TP53I13 LSAMP IRX2 UGT8 EDDM13 COX8A MUL1 TRAPPC5 CNP EPN3 ATP6V0C MPND REXO2 NCBP3 SEC22C CNGB3 LDHB POLR2C ATG9A TCEAL3 RIGI UFSP1 ACAA1 ID1 PLPP5 ASPDH RAD9B PRPS2 SPDYE4 SDHAF2 ZNF665 LDHAL6A HSD11B1L PLEKHJ1 PRSS8 EIF4G2 CLDN2 BTC MFF C1QBP PLA2G12A TUBG1 VMA22 ZNF576 PACSIN3 YIPF6 MRPL57 TSLIG3A CCN5 MMP20 IRS1 TAF13 TBL3 DMRT3 CPSF2 SPATA16 ZNG1E STAR MSANTD3 GSPT2 SLC26A11 SEC61B TXN2 PURA HEBP2 PRR5L COL18A1 GDF9 RFX5 GTSF1 ZFAND2B EGLN2 PPP4C GORASP2 VCX3A IRX1 HSD17B4 MYBBP1A ZNF707 TBC1D32 SLC30A2 C9orf78 SYNJ2BP TRAPPC2 NDUFB4 SLC29A2 BNIP3L HLCS LRP6 MTRF1 NDUFB10 CCNT2 LRPAP1 ZBED8L OR2A42 TRAPPC1 PRPF4 TRIP10 ERVW-1 MPI SNN KLF16 LTB4R2 DNAJB14 TRIM24 PSMA7 GLRA1 CDC37L1 KCMF1 CREB3 TLCD3A SBDS PCNX3 ZNF181 ATP5IF1 NDUFS7 SLC23A3 PANK3 NBEA MRPL51 CASP6 NDUFA11 RBMXL3 MPZ PSG6 DCXR ASB4 MARS2 TSPYL5 COX7B BORCS7 TTLL7 SSNA1 HSPA2 KATNB1 MCHR2 PRR22 SENP7 PRAP1 ZBED1 CCDC163 GDPGP1 ZNF12 TBX1 FKBP3 CADPS2 MYOM2 NUTM2B TRMT6 TTC27 ANKH GHRL TLE1 EPB41L5 SMCO4 COPS2 C6orf163 ZNF383 YIF1A XPC DYNLT1 SERBP1 ZNF526 G3BP2 KLHL8 GFPT2 SAT2 ACRBP SEC61G KATNA1 SNX15 MMP2 NRBF2 AQP3 MAFK AREG CYP4V2 SPAG7 GAS1 BPIFC GTPBP3 PSMB6 KLK5 TRIP6 ATAD2B SACK1H DENND10 RTL8B CBX2 SLCO1B1 MKRN2 CNMD DHPS CHPT1 CAGE1 BCL2L14 BNC1 ARSD RAMAC CES5A OLFM4 FRK ESRRG OAZ1 SCT FSCB SLC51B CCDC42 ACTL10 C1orf122 DHRS4 GAL3ST3 SERPINB2 FGF1 POMZP3
Column: 41593_2026_2432_MOESM2_ESM.xlsx-Supplementary_Table_4-Unnamed_53

Genes (197): EFEMP2 CDK2AP1 EPHA6 CHADL IFI44 ZCWPW1 PRSS41 OR13C4 NAT2 SACK1E CDK5RAP3 KDM4D EPHA2 FSBP OR6B1 NLRP14 EPHX3 RHOXF2B GPC5 UPK3BL2 ABRACL MAP1LC3C EFNA5 SLC18A1 IRAK1 EBNA1BP2 CPA2 TOR4A RPP40 BHMT2 CNGA4 NUDT6 TNFSF15 APOBEC3G ST6GALNAC1 FSHR FCGBP RITA1 CEP170 GLIPR1L2 VXN DLX4 NMBR ETS2 GJA9 TCF21 BTN3A3 SLC26A1 ITIH3 PNPLA5 ACOT12 CCL17 TAS2R14 ZNF358 NCMAP ARGFX TEX52 NUCB2 GLIS2 ZNF418 GABRR1 PTGER4 BRICD5 CEACAM5 SDCCAG8 KCNJ10 LGSN PCP2 BOC NGEF CLN3 FAM209B DMRT2 PSME1 C9orf152 ANKRD18B ANKRD2 ANAPC2 ENTHD1 TTLL13 SCYL1 SPRR1B ADGRG3 CRYGD AQP7 IFI44L ZBTB2 TUSC1 HEXIM1 APOBEC1 RBP4 HOMER1 SLC49A3 HRCT1 CCKAR DLGAP1 PSMC3 POM121L2 HOGA1 FBXW7 MUC2 CARD18 CDH17 ZSCAN10 KLK4 RWDD2A GOLGA8J SEPHS2 GUCY2D SPRR2E PON1 TMEM186 ABHD4 ZNF534 SMIM31 TAB1 MAG KHDC1L TRIM25 TFE3 GMPPB SYT8 TFPI2 TSPAN16 KHK SIRT4 C22orf31 CDK14 PRSS57 CDV3 RUSC2 PPARD HTATSF1 P2RY2 NOS1 PEX6 USP11 MICALL1 HRNR TNFRSF10C TUSC2 CST7 RNF144B BTN2A2 TMEM187 RABL3 PDAP1 SERPINB5 PHYH DGKE RANGRF GORAB PLA2G12B SSH3 MRGPRE DOLPP1 MEIS2 WFIKKN2 KRT19 CANX HPS1 SLC16A5 FUT8 MSS51 S100A8 CLDN24 HCFC1 FGF17 LITAF CIMIP2B F11 FAM25G ANXA9 PPP1R3C TOX ADGRL2 THEM4 GDA ADAMTSL3 SEMA3B COPS7A TLCD1 AMY2A TOP1MT ZBTB47 WDR83 DYRK4 RNF139 KIAA0753 SPRR3 LRRC14B GABRG1 KIFC3 CLK1 FAM3A KRCC1 HMCES
Column: 41593_2026_2432_MOESM2_ESM.xlsx-Supplementary_Table_4-Unnamed_54

Genes (178): LLGL2 MUC17 PRPF38B PRDM12 BLTP2 KIAA1549 TBX2 GPR101 TWNK FBL MT-ND4L WNT16 ZC3H13 C7orf33 QSOX1 C4orf54 PANK2 SART1 MED4 NDST1 EMSY LRRC75A NAGA CENPB CCDC121 FAM86B1 POU2F3 PCGF1 PHF21B ZNF596 TRIM60 ZNF432 S100P SIDT2 ATXN7L3 EPOP SCGB3A1 ZNF598 NODAL DDAH2 TMEM31 SIPA1L3 FBXO40 MAP7D3 PDCD11 MYOG SMR3B PSPH CCDC134 NRL DLK1 SDCBP2 ARHGEF19 MRPS15 ARL4D INAFM2 STBD1 AUNIP LCT ZNF776 OLAH NEURL2 MESP1 ZNF780B KRTDAP CEP104 AGAP1 IGFN1 ZNF75A MBLAC1 SLC2A8 NUTM2A ANKHD1 CNPPD1 MED18 ZNF287 CCDC97 CCDC194 KIF7 ZNF786 CHD1L HM13 TOMM20L TCF3 HSD17B6 ZFYVE26 ESYT1 MSI1 SLFN12 HPX SERPINH1 RSPH6A TCEAL5 TPRG1 ZBTB8B PIM1 SEPTIN9 AGPAT4 UPF3B SLC6A9 PRSS27 ZNF443 FAM133A SYF2 DDX4 SLC5A5 GMIP ZNF79 GPR161 RAB31 GAL3ST2 B3GALT6 TCOF1 SPMAP2 CCDC138 BATF3 NRGN TMEM102 SHISA9 ENTREP3 SLC5A12 CAMKV AP5S1 EIF2S1 RNF130 ACOT4 CDK2AP2 NELFB NOTCH1 NRM PCDHB12 PHETA1 ATR DAXX ZNF222 PLAC1 IL12RB2 TMEM88 SMIM24 NELFE LLGL1 NFKB2 KNG1 CYB561D1 EPPK1 SUV39H1 TOB2 CHID1 NLGN3 TBX20 AZIN2 TYK2 PXMP2 PPP6R1 ZSWIM4 IBA57 IKBKG SNAI2 ZBTB39 PLEKHG4B C18orf63 SUPT6H DDA1 SLC35E3 CPSF4 ACVR2B ZSCAN32 SERPINB8 PCDHGA5 FEM1A GDNF USP10 GGT1 ZAP70 GPX8 BRD3 MID1IP1 LRP5
Column: 41593_2026_2432_MOESM2_ESM.xlsx-Supplementary_Table_4-Unnamed_55

Genes (190): CPA1 CCDC142 BAIAP2L1 RGL3 ERGIC3 ZBTB45 KLHDC4 MYO9B GSDMC CARD9 ETV2 NACC1 MPV17L TOX2 SCML4 SLC24A1 VPS18 MRM2 GDF5 RSPO1 TMEM229A PAX1 SLC1A1 FANCF DMWD FOXD4L1 GNPNAT1 PSMD6 NEUROG2 ZNF296 CHMP6 SURF2 ZNF416 YEATS2 COQ8A ZNF726 TSKU CEP250 BSCL2 CHAF1B ALG8 SLC25A24 PDCD2L ZNF597 ZFP37 CHML KRT8 RNF151 PSMD7 NPIPB2 TCEAL2 NANOGNB TMEM167B WSCD1 RIT1 PYGO2 TOR3A SLC61A1 CD96 EFR3B CLEC6A TMEM109 CA4 GRAMD2A FABP1 CMTM2 TDO2 SLC35H1 NIPSNAP1 SMOC1 INPP5K TMEM38B SMOC2 CHMP1B SLC6A11 HORMAD2 DNPEP FAM181B HJV TBC1D1 ITIH4 GJA10 MSR1 AGT DNAJC25 ZNF763 PPT1 MAP6D1 MRM3 SPINK9 PCDHGA4 TBC1D16 ZNF324B TAFA5 ARSH ZNF615 CTBP1 HEXD PPIAL4G OBSCN PINLYP ZNF23 KLF11 SLC25A29 PRODH DHRS13 C17orf107 FDXACB1 SLC19A1 PRKCZ PCDHGB3 GFRA1 NUDT19 ZNF570 CAPN11 BTLA ZC3H3 IGFBP6 APMAP DEF8 UCP3 ST6GALNAC6 GALR1 TRIB3 GTF2F1 SELENOM ZFP57 SLC27A2 LPA LAG3 EEF1AKMT3 PRR18 GJB1 TYRO3 PCSK4 CLPTM1L EFNA2 ZNF583 HDC RNF148 FAM209A ATP5MGL YKT6 TBL2 ZNF865 C1QTNF7 TET3 NOP56 MOB3A TRAF5 LRRC2 EMP3 MMAA MEI1 CENPVL3 GRTP1 ZNF750 GNS ZNF793 SMIM40 TM6SF2 WFIKKN1 DOT1L TMED9 ZNF544 THAP11 KLHDC3 FAM222A EPN1 WNT4 ZNF284 ARL8A TMEM225B PRRG4 SPATA2 UBL7 SIRPA PHYHIPL ZNF845 RAD21L1 TEX15 TERT CLMN ULBP3 ZNF524 GPHB5 HIGD1A SULT1A4 SLC16A9 UBASH3A
Column: 41593_2026_2432_MOESM2_ESM.xlsx-Supplementary_Table_4-Unnamed_56

Genes (112): COL1A1 IL11RA SRPX2 NEK6 AHNAK CCDC178 PHEX C1QTNF2 PCSK9 KCNE4 AXL SFRP2 COL8A1 DACT3 P3H3 SLC6A2 GXYLT2 COL5A1 DBX2 ELN RUNX1T1 SLC35G1 SIM2 RUNX2 FBLN5 LOX PLAC9 WNT5B TH AHRR CNN1 PDLIM7 TNS1 VWCE SPACA6 TMEM119 PRRX1 THBS2 ALX4 GLIS1 SIRAL2 PAPPA MAB21L2 PTGER3 SLITRK4 CDH12 CNN2 COL6A3 ADH7 SETBP1 EDAR COL23A1 ZNF703 GOLGA8N ITGBL1 MEOX1 FBLN2 CDC42EP5 TNMD FRA10AC1 PAX9 WARS2 PTGER2 GREM2 LHX8 BMP1 ADAM33 TTC3 SGCZ PANX3 RNF175 TBC1D2B FSTL1 PITX2 LRIG3 BARX1 NXNL2 OLFML1 FBXO17 ANKRD33B FGF7 FGFR1 MT-ND1 SLIT2 HAS2 PTH1R CCDC171 ABCB11 SMARCA2 TBX15 TMTC1 ANXA11 PNPLA3 BICC1 CRABP1 AFF2 FBN1 PTGFR MAP1LC3B2 EPHB2 INHBA EMILIN1 FGF18 COL12A1 PDIA5 ELFN1 PRRX2 ADAMTS15 LOXL2 TLCD2 PTGES IL31RA
Column: 41593_2026_2432_MOESM2_ESM.xlsx-Supplementary_Table_4-Unnamed_57

Genes (260): RAP1GAP2 CCT8L2 SPEN ODF4 ETV6 DOCK1 ITGB7 ST14 USP27X BLOC1S2 ATP2B4 OR3A1 C17orf67 RGS9 RAB33B FOXN2 MRPL17 FBXL4 BCKDK KLRF2 GFRAL PCDH1 PCDHGC3 CMC1 NEIL2 PAFAH2 MS4A2 SDF2L1 NCR2 GCNT1 CEP76 SUV39H2 HAUS2 GPATCH3 SLC26A6 CCNI MED9 MZT2A RAB9B RASL10B DMAP1 MYBPC2 STH SNX14 PLA2G4A CAMKK2 DUSP7 CCNG2 ZSCAN9 SLC35A2 RCVRN RP2 SFI1 LDHC ABCA2 ZNF764 ELOVL7 SMG5 LAMTOR1 AOC2 BTBD8 SF3B2 THAP5 CD164 RTF2 ADAT1 POP1 TMEM129 ZNF257 SFT2D3 YPEL4 MEX3C JRKL CLDN22 ZNF74 ITPKA CRNKL1 AKR1B1 ARMH4 METAP1 ERF RSPRY1 RBBP8 CARD16 ZNF507 IP6K1 BAHD1 BTBD7 ZNF107 CMTM7 LSR PAX2 SLC22A9 LRFN3 RNASE10 VAMP4 AP5M1 PRMT6 ZMYND19 LYG1 NSMCE1 BRIP1 ZNF610 HNRNPLL UBTF DNAJC8 DDX27 ZNF343 EEIG1 LRRC1 TBC1D24 AIG1 UBXN2B MTSS1 AKTIP NDUFAF5 ZNF8 RNF227 LBHD1 LRRC66 SLC9A3 ZNF250 SLCO3A1 PRR4 TNNI2 RBM7 GPKOW SOX14 PRRG3 RPAP2 NRIP3 CAVIN4 CAMKK1 PCDHGB6 RNASEH2B ZNF628 GRM3 ACP6 ALG12 HAO2 XAB2 GTF3C5 PADI2 AAK1 TRPV4 PARVA RAB19 CYB5R3 ANXA2R ZNF75D ECEL1 C4B RGMB KCNE2 ERAS PLCD3 SDHD RCOR3 LNX1 FAM193B TSPAN19 ZIM3 TTC33 TRIM65 DRD2 PLXNA4 CAPN8 RFC5 PIK3R1 MAPK1IP1L SAXO5 SEMA4C BRI3 GDPD2 C8orf48 DPP3 TENT5C VN1R1 SERTAD2 SP7 POGK ZCCHC12 SLITRK3 FFAR1 NPTXR CYC1 TBX6 SLC39A6 SERPINB7 TNFSF12 SLC25A30 ALDH1L1 PIGT PNPLA4 SYCE1L CDS2 ORMDL2 OR2A12 ZNF426 ABCG8 OTOL1 SLC25A21 KLHDC8A SSR1 ACAD11 TRAPPC3 TKTL1 KCTD11 METTL8 PLGLB2 IFI27L1 S100A1 ALDH1A3 USP18 AHSP EIF4E2 GNPAT PROK1 SLC22A13 ATXN1 KLF13 RGPD5 OR11H4 TF SLC25A35 ZNF674 ELMO3 SAC3D1 TAS2R43 SMS PKDCC ARL8B MTUS1 KRR1 WDR44 TM4SF5 NUS1 MRPL34 ANKRD20A1 MAPKAPK3 SPRYD4 CSTF2T CCDC43 MAPK6 TAS1R3 KCNN1 SEC23IP SPMIP10 MPZL2 ZNF773 MPC1 KEL PGPEP1 PABPC3 TXNDC5 PRDM4 CASQ1 PXT1 C19orf67 SMCR8
Column: 41593_2026_2432_MOESM2_ESM.xlsx-Supplementary_Table_4-Unnamed_58

Genes (426): MROH7 SRGAP2B TKT TMEM45B DOC2B NTM AGRP NFIC RIN2 PPARGC1A GABPB2 NFYC ACOT11 WDR46 FAM131C PIK3C2B ACSL4 RAB17 TEX11 LSM14A MAVS HSPB8 CCDC187 GHRHR CSRNP3 KCNU1 RAB3GAP1 REEP3 VDR SLC22A3 CDK10 ATOSA TCEA3 MUC20 OR10G3 POTEC SCGN GPR35 ITPR1 GSDMD EPB41 THSD8 MAGIX CSK CACNA1D AGAP5 ESRRB C11orf91 GOLGA8O ALDOA ADAM17 PSD4 ZP1 WDR45B KCNE1 RAD9A CFB CLCN5 CLCNKA TXLNB RNLS BCL2L10 TSSK3 QRSL1 DCST2 INTS11 PSMB10 SLC22A2 AFMID PPP1R1B CD58 CENPW PDPN RAD54L2 ACSL1 OTC ZNG1F RNF152 LENG8 KCNIP3 PSMA8 PAQR5 GNPTAB TNRC6A ZNF346 SIL1 PRKAG2 IGFALS ENTPD6 AQP5 ZNF587B TMEM116 COX7A1 CCDC159 MYO18A MDM4 YBEY NPIPB13 LHPP DAB2IP DYRK1A ZSCAN31 LYPD5 TMEM244 RORC RAB44 OGDH C20orf203 TMEM238 ATP1A1 MX1 MRO KCNQ1 MAD1L1 ATP2C2 ATP1A4 NCOA3 ACSF2 NPAS2 GATD1 BAG3 RPUSD1 TMCO4 CLIP4 FBXO42 HGF ANKRD13C CIROZ TPD52L1 GAB4 MISO1 CYP3A43 PPIE OVCH2 BTN1A1 FMO2 SHBG ZFYVE19 FAM178B RHOD SKAP1 C8orf74 TMEM171 RUBCNL NADSYN1 TPCN1 CALHM5 LRRC38 KRTAP5-11 CRTC3 FAHD2A CYFIP2 ZNF552 BTBD10 BFSP2 SAMM50 NOTCH2NLC CACTIN UBXN6 MAGEL2 ADAD2 ADCK1 CDS1 LIPJ GALNT16 MAP2K7 HHATL PCDHGB4 LRP2 DAO PNISR NAT1 JMJD7 STEAP3 FAM9B ARFGAP1 SIK3 ZRSR2 CAPN13 HSBP1L1 INPPL1 PWWP2B SMYD2 HLA-F CA12 MLC1 IL2RG SHISA3 RGN TRAPPC9 BRD3OS ABTB1 GGT6 TOLLIP VRTN PXK CYP7A1 FOXRED2 HSPB7 CYP2J2 STX18 CDK18 ACSS1 STAC COQ2 FAM107A ACTN4 VDAC1 ACOX2 ZDHHC14 TMEM72 ABHD6 C1QTNF1 SLC41A2 ARHGEF10L DGLUCY PEX14 HPN NAPRT CAMSAP2 NAA60 GNG7 QTRT1 WBP2NL ERI3 RCAN1 FLCN PI4KA CELA2A ABI3BP SLC9A1 OPHN1 TEKT5 MAB21L3 CER1 MYOF VSTM4 HLA-DRB5 CFHR4 SLC22A15 SCNN1D NIPAL2 NBPF26 ASAP3 TMCC1 GALNT11 EPB41L1 MYOT LRRIQ4 MLST8 UBE2U MTRES1 FAM234A HTR2A NTN5 CFLAR PPEF2 PSG8 HFE HEATR3 ARRDC1 ABHD18 ZFX GPD1 C3orf22 ACTR3C BOK ZNF692 DDO TFCP2L1 CKMT2 OR52I1 ZNF316 DPYD TRAK1 PGRMC2 ZHX2 FAM234B TMEM37 INPP5A NCOA6 ECHDC3 ZBTB7A MROH1 CBLC DOK7 FUT1 ELL2 NMRK2 PITPNC1 THY1 CIRBP SLC12A4 CYP17A1 ACACB PTCH2 ARFGEF2 B4GALNT3 CLIP1 FNIP1 OCA2 DDX56 CLUH PNPLA6 APOO CTAGE9 CRY2 SLC67A1 SREK1 CASR UBE2G1 RPRD2 GPR157 GOLGA6L4 TMEM51 NCOR1 HINT3 PABPN1 EHD3 SHLD2 CIMAP2 PTGDS SULT1A3 TFEB ZNF41 NPIPA5 MINDY1 CCNJL DNASE1 NPIPB3 YY2 BRD10 TAFA3 STXBP4 CILP MEDAG SYNDIG1L ABCB8 IGF1 UBE2R2 DENR HEBP1 INO80E CNOT12 GOT1 ZMPSTE24 MTFR1 DPP7 SPPL3 TRAF1 LAMB1 EIF4E3 PSPC1 TMEM185A GGA2 DPY19L4 C1QTNF8 ZHX1 SVEP1 DRAM1 CNTNAP3C LCNL1 LRRC8D NPIPB15 TAPBP SUCLG1 HGD LRRN2 MAP4K3 FGD4 MAP3K6 MIB2 CMTM4 WNK2 ILRUN SGK1 FRMD7 ZNF274 C19orf18 TXNRD3 SP140 PTGES3L FAM133B RALGAPB LURAP1 PACSIN2 RDH13 NDST2 TRAPPC10 OSBPL10 FAM168A ISG20 APPBP2 RBM17 DRG2 MAP2K2 PLCL2 STXBP5L CCBE1 MME VPS51 MAJIN PALM3 IGFL2 FAM114A2 FASTK FAM20A TIGIT MAL CDCP1 ZNF630 ZKSCAN1 NBPF9 CCNI2 SRGAP2C ZSWIM6 DESI1 IQCC MTNR1B TSC22D1 HSH2D CPXM2 CD59 PIGQ TMEM81 CHRDL1
Column: 41593_2026_2432_MOESM2_ESM.xlsx-Supplementary_Table_4-Unnamed_59

Genes (1428): LEPROTL1 CEP68 ERI1 PIKFYVE SLC35A3 CFAP36 COA7 TTF1 CDC16 KCNH3 MESD TRAT1 RNGTT SYNE2 UQCC4 ZNF550 SINHCAF DDX52 TMEM43 MAZ ZNF510 ZNF517 SLC66A1 MAT2A KCTD5 ARMCX3 SGCB LMBRD1 BOD1L1 CPSF6 ATP6V1G1 ZDHHC2 HBS1L PICALM COPS5 XTBD1 TAF1B PRG2 ZNF595 APIP OXNAD1 GNGT1 EIF2B4 SCRG1 NOL9 ESR2 PLAG1 IL7 NOL8 GMPR2 RNF44 PNPT1 HDHD5 ADAMTS6 RAD23A ENTPD7 ANKRD13D MFN1 CSTF1 ZNF141 AARD POLR2I NMT2 GUSB RPA3 GATC ZNF449 VSIG10 MRPL45 FAM53C RARS2 CREB1 REDIC1 NDUFAF8 CNST ZFTRAF1 VTA1 LASP1NB WBP4 C19orf25 HLTF NTPCR FAHD1 RBM33 KANK1 ARID3B ERCC6 POMP RNFT1 NT5C TRMT9B AKAP17A MTREX SVBP POLR2G ZNF662 LTAP1 ANKLE1 SIVA1 CSNK1A1 RFX7 HMSD SH3YL1 ARG2 AKR1A1 PLBD1 GSK3B ZFAND1 PTCD3 PIH1D1 TSLIG2 ETV4 ICE2 GSPT1 PTPN4 HDAC3 HNRNPDL PAQR6 CARNMT1 FDX1 TUSC3 BRD8 NSMAF COL10A1 DGUOK ZNF514 COG1 LYPLAL1 DUSP12 PATJ ZNRD2 EDC4 SPSB3 HSF2 GPALPP1 VEZT CTPS1 ZFC3H1 TMEM245 HBP1 ELOA ALG10 ZMAT3 NDUFV2 EIF4ENIF1 L3HYPDH SLC4A7 CDK3 MTPN APBA2 CD109 GRPEL2 ZNF224 CGN PTPN13 REC114 WDR11 CLINT1 SAP30L DNAJA3 TRIM73 NOLC1 SNRPA1 TMX1 TMEM97 FBXO48 USP8 NDUFV1 SUPV3L1 TAF1D RNASEH2C FH SLC35B3 EID2B CNEP1R1 GOLGA7 UBXN1 TAF11 SDF2 SPATA25 ELP6 USP50 KIAA0319L GNG10 ZNF718 TEPSIN FKBP1A TRIM8 TP53I3 ZNF260 ZNF830 TRA2B ADH4 SCG5 RTL9 HNRNPH3 TCERG1 VMA12 PRDX2 TMEM147 FBXL14 KLHL42 WDR26 TMEM184C AFG2B NT5DC1 MYL3 IARS2 HAUS6 POLR2E SH2D1A PLGLB1 PMPCB TMEM140 LZTS3 ADPGK MAP3K1 PCBD1 ZNF354A GABBR1 DDIT4L CLDN23 MANSC4 AGPAT5 GALNT2 FYTTD1 NAA16 INPP5E CAP1 THNSL1 HTR2B PAK1 CASP2 PNN JMY HPF1 ARFGEF1 USPL1 ARGLU1 ZNF408 RD3L CXorf65 PSMG1 RSL24D1 BOLA1 SLC3A1 BEND7 WBP1 ZBTB21 NUP107 DEGS1 ANKS6 NCSTN HDAC2 MAGEF1 AADAT PTPA CEP350 ZNF671 EPM2A ARPC5L HELQ TM9SF1 BAG6 UQCR11 MRPS18A ZNF496 ASNSD1 TPH1 TCTN3 CRHR2 KBTBD8 IREB2 MPHOSPH9 TG MRPS30 ODR4 MTG1 MLLT10 CHRFAM7A SRP54 CBX8 SLC13A5 UNC45B ZRANB3 PUM3 CNNM3 SF3B1 ICMT SELENOK TMEM106B DLST HNRNPA2B1 MRPS28 SMPD2 ORC4 IK USP30 MPIG6B AKAP11 C9orf85 TIPRL ZFR SLC16A12 NSL1 FBXL12 FRG1 PIK3R4 FAM120AOS SMARCD1 PGD GSK3A ARHGAP32 NECTIN3 PAQR9 TMEM17 LMTK2 R3HDM1 UMOD PSMD4 HDHD2 OR8D4 NTMT1 CEP57 MRPS14 ALX3 SALL3 MBD1 NUP58 CNTD1 UBA5 EIF4A1 UBE2D3 MON1B TMEM70 LAGE3 HRK OVOL3 RBM18 PILRB ZNF117 ST6GAL1 ARF3 DTNBP1 PDCD7 CCDC196 PTBP2 IFIT1 CHTOP PNPLA8 RASGRP1 ST6GALNAC5 ZNF460 APOD XPOT EYA1 FOXJ3 TM9SF2 SMARCA5 ZUP1 TUG1 HERPUD2 GTF2E2 RBMX PCDHB7 VCPIP1 NT5C3A RAD23B TRDMT1 MDH2 CCZ1 CCT5 POGLUT2 SOX11 ZNF45 SLC37A3 SEMA4B ATL2 UFD1 MBTPS2 ABI2 B3GALNT2 CAT NUDT1 MAP3K7 CGRRF1 WASHC5 SAV1 C1QTNF4 LAP3 HS3ST1 PPDPF KRI1 SEC23B SMCO3 VBP1 FBXL3 TIMM22 ZNF18 TUBA1A CHUK C3orf49 ZW10 UBLCP1 FIP1L1 TPMT CCDC137 PLPP2 FBXO28 EAF1 C9orf72 STX6 VMP1 ACSS3 RPIA TAX1BP3 TM4SF19 PSMB5 BEX4 PHF20L1 RTF1 WASF3 MT4 KIAA1586 SLITRK6 RTN1 LYRM2 TMEM177 STXBP3 NUFIP1 JMJD6 NKRF ZSCAN2 COPG2 RARRES1 DUS1L ABT1 PROSER1 APOF MT1X FAM186B DDX53 ZNHIT2 KDM1B PGM2 SFN PSME4 MARVELD3 MYLIP PAQR3 FAM204A SLC35A5 FBLIM1 ARMCX6 NR2F1 NUP160 CHSY1 CHCHD10 UTP15 TTI2 CYP51A1 USP38 NDUFB3 C15orf61 MPHOSPH10 RAB14 TRMT61A PDCD1LG2 ZNF717 EPG5 ZNF667 SOX2 MCOLN3 SLC33A2 ZNF445 MAT2B SASS6 ZNF543 TBP DNAJB7 TMEM14A POLG NUDT2 NEDD4 UNC13B LINS1 HTRA2 SRCAP PLEKHA8 NUCLEOLIN ZSCAN29 AAGAB CATSPERQ SQLE HACL1 PIGB PTMS LIPI CBR1 ACOT13 LEO1 SUPT4H1 TMEM79 LRPPRC BTNL2 IL1RAPL1 STK38L EFCAB9 OFD1 USP21 KCTD3 SNAPC2 RCN2 TPM3 BBS12 ZNF711 KPNA1 ZNF227 GEMIN2 NIPBL TSFM CRYGA CD9 PGGT1B GPN3 NIPA1 INIP TRIP12 SNRPF PRPF40A SMIM10L2B RRP15 SRSF2 MRPL58 PCM1 NME4 PSMD1 IPO9 UGT3A1 TRMT44 C2orf76 CXCL3 RAD17 MINPP1 E2F4 MAPK9 HCST SLC25A14 SAR1A RNASEK CKB SPIN2B XPA ACP4 EID2 RNF122 WDR75 PCNX4 CHMP4A MBLAC2 SRGAP1 API5 REST IPMK ANKRD23 BANK1 PGP DDX3X TMEM50A PRDX1 CWC27 CLN5 OAT EIF3I ANTKMT ZNF606 APRT OARD1 PYCR2 C3orf38 YBX3 HENMT1 ID2 COG2 URM1 ANKRD49 ERGIC2 RO60 NPW UQCC2 C1orf74 BET1 AFAP1L1 YIPF5 ZDHHC18 ZNF182 PNO1 THAP12 GTF2F2 CIAO2B RCHY1 SRPRB SIRT1 TGM4 EFCAB14 AGFG1 CCNT1 ANAPC11 DLAT PLCH1 ATP6AP2 ZBTB42 PRR15 MSRB2 NONO FZD8 KMT2E PLD2 CNOT2 TCEA2 SLC25A45 RTRAF RER1 TMEM41A TOX4 NPY1R SRPRA PLS3 GTPBP10 ZDHHC17 MAPK13 RTCA PDXDC1 OR2L13 GANC METTL5 MRNIP SIPA1L1 FNBP1L CCDC61 MUSK CLNS1A VWA8 GNPDA1 CHPF2 OPA1 WASHC2A APH1B VAMP7 RPP14 IFRD2 NRAS CBR4 SIN3B SRRM5 UCHL5 ACP1 PRMT3 STYX RPP38 PCK2 IFT20 ADCY10 PIGH CELSR2 EVA1A AGO4 CAPRIN1 CNOT7 NME2 SCRN1 FAM169A BIRC6 DGKQ GLO1 OXLD1 BLOC1S5 CDC23 NPTN WDR70 OMG SMAD4 EMC6 SEPTIN6 YDJC SF3B6 ETNK1 CYREN PDCD10 RHOT2 ANKRD10 GID8 IDE WDR5 SLC37A4 ACACA SCAMP1 MRPL47 ZNF317 NUDT22 SPINK8 MRPS10 SPATA12 ARRDC3 ZNF211 FAM13C EEF1AKMT4 PRKAR2B EIF3L NUGGC ISL1 RC3H1 FABP7 GTF3C6 MTNAP1 RANBP9 FTSJ1 ZBED6 ACLY SLMAP CNOT6L SFT2D1 COA5 GOLGA8B RPAIN PPIL4 SPG21 CCT8 MCMBP SPACA3 TMEM126B MRPS9 SCUBE3 VPS37A XRN2 SNAPC1 TAS2R20 ZBTB40 SLC16A1 HNRNPA0 ZNF71 NELFCD GAL3ST4 UBA3 SMNDC1 CCDC83 MTRF1L LIAS HSPA8 CDC50A PNLIPRP1 CHMP3 FGF20 NDUFAF3 COXFA4 MED19 GABARAP IRS4 SHISAL2B PLEKHG4 ZNF554 BROX PPP1R8 NME1 GARIN5B ESF1 BACH1 GMCL1 GINM1 TMEM170A ZNF782 MPHOSPH6 MRPL2 GAREM1 TMEM11 RMP64 DDI2 WAC MOSPD1 MRPL32 NUDT5 IMMP1L SHISA2 CDC40 SUDS3 LGALSL TPP2 MTX1 HYPK ATP13A1 NOCT SHC3 SPRY2 CRTC2 SLC16A3 C1orf21 MBOAT4 IFT70A DUSP28 VCP SLC22A23 SRSF12 EXPH5 FBXW2 TMPRSS11A C2orf15 ZNF134 UBE2W SAP30BP SLC27A3 ZNF326 PFDN4 TEX13D BEX2 USP9X SLC34A1 SPIN2A PANX1 TEX22 MCTP1 CZIB MRPL24 CATSPERB TBATA PANO1 DHX38 CWC15 TIMM10 IQCB1 HS3ST3B1 SPICE1 DAZAP2 NXPE3 MAN1A2 PSMD5 FZD3 MLLT6 ACTR10 STON2 PKD1L3 GPR108 FKBP10 OLA1 LGR5 ACSL3 C3orf85 FUBP1 MORF4L2 CES3 AGO1 ZNHIT3 NFKBIE CUL1 SUOX ICE1 ZNF790 DRC2 CCDC167 UBE4A TTYH1 BET1L NUDT11 ENTPD4 NAA15 ZNF480 STAT2 SEC62 RTCB TSEN54 SLC25A26 MIER3 SDHA PHLPP2 DCAF17 CEBPZ C4orf46 OCIAD1 R3HDML MTX3 HSPA9 GKAP1 SS18L2 FADD FUT4 MRPS18C SRSF5 PLAT SLC25A39 PNKP HNRNPH2 ZNF195 HFM1 ZNF28 IGFBP3 PITPNB GRSF1 WSB2 FZD9 MTERF3 MAP10 FST METTL21A METTL17 RIOK3 HNRNPA1 RPS19BP1 LMAN1 BEND6 DENND1A CCDC12 TTC17 FRYL STT3B METTL15 TNKS2 RECQL AKR1C1 MYCL SNRNP40 LIPG SETD4 WASHC4 PCMTD2 PPCS PRSS48 ETV5 NDRG2 IVD TMEM219 PSMD14 FAM50A DCAF5 NTN4 PPM1H ARB2A GLP1R LRP11 WDR48 ZNF512 TSR2 C1orf35 UTS2 RNASEH1 CFL2 CC2D1B TBC1D23 TDP2 SRP14 PSMC1 FAM135A ZNF285 CEBPZOS ALG1L2 RAB34 NPAT MTIF2 SRSF3 RAB12 TSPAN13 ACAD9 QTRT2 GVQW3 GABARAPL1 RPL39L STMP1 ZNF280B LYSET B4GALT5 ZNF564 YARS2 DXO NFYB RBP2 NR1I3 MRPL27 RBM3 USP49 URI1 DIPK1A USP12 SERPING1 PEX10 CLDN12 KCNJ6 RAB11A DHX32 CXADR VPS50 CACNB3 TSEN15 ORMDL3 CACUL1 HNRNPU BAZ2B ZNF644 TAF15 SRSF7 DUSP10 SGPP1 MINDY3 OCIAD2 PHB2 PLRG1 RNF111 EIF3M SALL1 VPS37D EBF4 TEX55 TMEM242 FYRD1 AGAP4 DIMT1 TRAPPC4 CSTF2 TRAF6 NCBP2AS2 NTRK1 SNRPA ABHD17B TSTD2 BCAS2 DIS3 BMI1 FLOT1 ERLEC1 MIOS HIF1A TXLNA NF1 TEX101 ZNF396 MRPS25 CEACAM1 SMARCE1 G3BP1 NIT2 POU5F2 TSPAN7 WDR3 PPIB EMC1 ELOVL3 SATL1 SSX2IP SELENOS VPS13C SNX9 CRBN AKR1C4 LTV1 GTF2I LARP4B DVL1 HNRNPK POLR1D CCDC152 MED7 ENTR1 MEP1B AIFM2 ANGPTL3 FBXO38 IPO11 ZNF446 PARD6G THRB SH3GLB2 SACK1A NT5DC2 KCNE5 ALG13 COL4A3 IFIT5 C11orf97 PAWR SAP30 HEPHL1 TOMM40 DCUN1D5 DDC SPRED3 MRPL16 ANKRD61 RBIS FMR1NB TMX3 ZG16B UBAC2 SNX5 GPC2 POLR3GL HTRA4 RPRD1A MNAT1 ITPKC ATF7IP ZNF558 COXFA4L3 LAMTOR4 KLHDC2 EXOC5 XPO7 PFAS PTPRK FAHD2B GCSAM PLPBP ZPR1 TBK1 TOP3B SSR4 WDFY3 C5orf24 ADAMTS14 SNRPD1 C2CD4A LGALS14 NFKBIL1 HSD17B12 SLC44A1 ATXN2L ACOT2 IST1 SLC30A9 FAN1 BRWD1 SPAST CDK8 ZNF669 MTR USP28 KLHDC7B OBI1 SURF1 ZNF600 ME3 ILF2 CCDC106 YBX1 SCML1 TSPAN8 LAMTOR2 SORL1 DYRK2 ADPRM CYP26B1 PIK3CA IBTK RNH1 STX16 UBQLN4 NEO1 BMS1 LTO1 SNAPIN SPATA1 ZNF738 COL4A4 KLKB1 TXNDC17 TMEM259 CPT2 CPA3 ZNF462 GK5 GYG1 SYNRG C14orf119 SGTB CSNK2A1 MRE11 OTUD6B OR1C1 HS3ST6 SULT1C3 GBA2 RNF6 STXBP5 SPDYE6 UBA1 VTI1A CBLN2 BRCC3 MAN2B2 C21orf91 SLC75A1 RBM28 NAF1 MRPL13 PSG11 SPDYE16 SRBD1 SKP1 CDKN1B PAK1IP1 PET100 ORMDL1 SPATA2L NKIRAS1 PPOX UFSP2 TCEAL8 METTL3 DYNC1LI2 MED10 GCNT7 OCLN EBAG9 TUFM TMPRSS2 GLCCI1 MMD SH2D4A PLCB4 SGPL1 NLGN4X PAICS ANKRD39 FLAD1 RBM4 TRIM28 EIF3H SOCS1 PPP3CA C1orf50 RAB5B THOC7 FBXW8 KBTBD4 RIPK2 RNF32 SNRPB CLC DHX34 STMN1 NPAS1 POLD2 ITSN1 PRR3 ARPC5 CHMP4C VPS37C SOCS2 C1GALT1C1L PCDHB4 SNAPC3 MROH2A SEL1L TSPAN31 EI24 LAPTM4B PPWD1 ELMO1 TPR MICU3 CIAO1 CHIC2 EXOSC6 SLC25A4 PIGG OR14A16 TMEM267 MRPL42 IPO5 GYPA LRRC40 SRP19 DUT TBPL1 ZNF433 GPN1 SCAF11 ING3 ZNF740 TNK1 ADAM19 SNW1 ZNF678 DCAF6 RPAP3 TENT2 NCDN PTCD2 ZNF404 TMEM62 SOWAHD RPS6KA6 NCOA5 TOR1A FRAS1 SCX TOMM6 STEAP2 TSGA10IP MIER1 CIROP GCC1 CTU2 SMARCAD1 SNX25 DPH7 CMSS1 ABCF1 NT5C3B CLCN3 ZFP91 RCL1 RND1 FIG4 ZNF275 HEY2 TUBGCP4 TSBP1 TSLIG3B HEY1 EIF2B2 CARHSP1 DDX46 CRLS1 DCUN1D1 TSEN34 MAGED1 PPP4R3B ZNF728 IKZF5 FAM174A MAL2 SALL2 ZFYVE27 PROM1 PUM2 SMIM10L1 TLK1 ZDHHC15 DPY19L1 SFXN1 COX6B2 SNAP23 ATP6V0A2 PCDHGA1 PDXP MRPL30 TLE4 PEX16 DENND1B CIAPIN1 CD27 PARG ZNF219 C15orf40 BTBD18 NFATC2IP NEK7 RHOXF2 RNF103 PTDSS1 SREK1IP1 ZBTB32 FAM89A GCHFR CCNDBP1 USP19 TKFC MBIP MB21D2 PHLPP1 SOX21 LSG1 OTUD5 CNTN6 PRMT1 TRAPPC11 ZDHHC23 INSIG2 SOCS4 ZSWIM7 NUB1 ATXN7 MRPS24 RABGGTB SERPIND1 MRPL20 CBLIF IDH1 RABIF VPS13A COPS8 DHX36 TC2N CDR2L NKAPL NUP43 PKIA DCAF13 CSNK1G3 NAE1 UNC50 GOLGA1 CSNK2A2 SF3A2 DNM1L MIEF1 NEDD9 POLR2M DHRS1 MAK16 ATG12 PTGES2 SLC35G5 XRCC5 REEP5 SCN8A NAA10 ASF1A FAM219B ZCCHC18 CNOT9 EIF3A POC1B SON CDK11A FAR1 CRCP DMAC1 UBE2N RPE HEATR1
Column: 41593_2026_2432_MOESM2_ESM.xlsx-Supplementary_Table_4-Unnamed_60

Genes (303): SLC52A2 LHX1 MYOCOS GTF2B ERVH48-1 NSMCE3 BAK1 NFS1 LAMP5 SS18 HRH4 CBX7 PCID2 HSPA5 LITAFD ACSM2A OBP2A FAT2 SAA2 TERF1 TIFA ASCL5 RHAG PPP1R15A TRIM29 IGIP RBMX2 SPATA3 IQCF1 PSCA ADM5 DNASE1L1 TUBE1 SHROOM3 USP17L7 C12orf60 EGR3 PMM1 POLR2L POLR1A C8orf58 ARHGEF5 FAM151A RIC8A MAP3K20 ANGPTL7 SLC39A4 STRA8 BTG2 SYCE1 SMG8 ADAM20 ANAPC10 CDPF1 CSNK2A3 CCDC117 IER5L CYP4A22 NOP2 ALKBH7 CD6 BRMS1 CLDN7 TAF6L B3GALT4 VPS11 MTIF3 AZI2 BLOC1S4 ASPG IER3 SOD3 TTC22 TM7SF2 YIF1B GNRH1 EFS NT5DC4 C19orf53 KHNYN FEM1C OLR1 PLGRKT CCR9 ARMS2 RASGEF1A SCFD1 ZNF672 CGA ASTL DSC3 EED NANOG ZNF729 ATF3 RPUSD2 IMPA2 PSMC5 DERL2 MUS81 SNX2 MYO18A KLK11 CLEC2B IL17RB MFSD12 SF3B4 NUTM2E NAPSA REEP6 KCTD6 GGCT ALB MLN PSMC4 NFE2L1 HCFC2 GLIPR2 EMC7 ZKSCAN7 MTMR10 EIF2B5 NOA1 IER2 GRK6 FAM168B ERI2 PJA1 GGPS1 SPATA22 SPACDR TNFAIP6 SLA2 ELK1 LAT ARSI ETFBKMT TZMP1 SLC4A11 MEIOB EZHIP ZNF140 TPO THPO AFP KLK8 TIGD6 CCN2 SLC52A1 PRMT9 GOT2 ZAR1L OGFOD2 HINT2 GCH1 SPHK1 KLRB1 RTL1 MED14 NUDCD1 ADAM18 PP2D1 IFNK CSRP1 WFDC11 INSL3 RDH14 WRAP73 PNLIPRP3 LLPH CGB7 ALDOC ZNF503 VAMP1 SLC51A ZBTB5 PYROXD1 VMAC TRIM6 JUNB SLC16A4 OR8A1 SPACA1 YOD1 BUD13 TMEM126A RBMXL1 PROB1 RRS1 ZC3H11D TIMP3 GRK1 NCBP1 LEMD1 TMEM54 GLOD5 NTN3 ATRAID MAPRE1 ZNF646 PRRC1 THBS1 OAZ3 GUCY2C SUCLA2 SPMIP8 MRPL36 CHMP2B CIART LMNTD2 SLC22A11 ZNF705A MS4A3 LYG2 ATG4D CCDC90B RFESD SLCO6A1 RS1 PTGS2 MCL1 TNFRSF18 FUT2 SGSM2 DNAJA2 ARMC12 TPRA1 DDOST COQ10B CASQ2 KLHDC8B RBM11 CHI3L1 ARHGEF35 STRIT1 PGM3 S100A9 HVCN1 LURAP1L NAAA SGSM3 BRD2 SLC22A24 TMEM213 ARHGEF33 RBMXL2 TAS2R30 ZNF527 CLEC4M UPK3BL1 CDKL2 SPINT4 RPP25L RPL38 PLG MYADML2 TNFRSF17 PTPRU TGFBR3L ACTB ZBTB22 DECR2 SYCE3 JOSD2 LRAT DMRTC1B R3HCC1 SOSTDC1 LAMP2 EGR1 MYCBP TMEM53 TFIP11 FAM8A1 UQCC6 REM2 TREH MRPL50 HSD17B1 FAM50B C6orf62 KCTD4 CYP4F12 RAB42 MMP21 FOSB ELF1 SFTPB TAP2 DCDC2B RP1L1 CFP EIF2AK4 SNX21 PCDHB9 C11orf42 RARRES2 KDM4C LRRC72 PDCD5 UCKL1 ZNF511 CIMIP7
Column: 41593_2026_2432_MOESM2_ESM.xlsx-Supplementary_Table_4-Unnamed_61

Genes (708): USP15 ZNF746 AGRN MIA2 ATG2A WDSUB1 SAMD12 MRPS34 TTC32 MUC12 MSH3 MFAP1 ATP2B1 PDCL3 STRIP1 RIOK2 IFIT3 MPV17 C22orf39 SLC44A4 NMB C11orf24 FUNDC1 ZNF334 CTXN2 ESCO1 ZNF155 PPIL2 DCP1B TOM1L1 ALOX15 ZNF180 AKIP1 WDR89 B4GALT3 PRICKLE2 SEC23A ASB6 KCTD12 C8orf82 LDB1 ARMCX5 FMO5 ITPA MOBP TBC1D3 PDCL B4GALT4 CMAS TRAPPC8 OSBPL8 PEF1 IL2RA PATL2 DMKN MRLN SCN4A RTN4IP1 PEX1 DNPH1 GRAMD4 GSTA4 PDIA4 IFT27 AP2B1 ZFYVE21 VPS26A ZNF561 NYX OR2F1 TCEANC RPH3AL PARN CTC1 SCAMP4 DDT ANKRD33 TNIP2 SRRD ZSCAN18 LIN37 VKORC1 POLR3H LRRC47 SLC25A28 ZC3H11A CARD19 TSPOAP1 NUDT7 TSHR RAB4A MUTYH OR2H2 VPS41 SEL1L3 PPM1G LRRC26 SPN DENND4C CISD2 THOC6 MAPDA ANGPTL1 NHSL3 PUS1 GSTO2 TRMT10C METTL26 ZNF805 CNBD2 NUDC ZCCHC9 CXCR6 CNOT1 DCAF12L1 PCED1A MNX1 SUMF2 PCDHB11 KLHL9 ZNF484 WDR64 DNASE2 ZNF281 RNF212B BTN3A1 NAGPA ING1 DMXL2 PCDHGA3 PEX7 ZNF747 RNF144A PHYHD1 PDZD11 LIM2 PFN4 FBXO9 JTB ARFGAP3 SMG1 TMEM201 GRM6 NBPF11 HTR3E BIRC3 ATP6V0D2 ALS2CL ZNF473 C1orf210 RNF207 GABRA5 POLK TIMM17B TLE3 MSRB1 OR52N1 HTRA3 CSDE1 CCSAP CREB3L4 ARF5 ZCCHC2 UROD ZGLP1 ZNF254 TIMM21 ARRDC4 DNAL4 SLC2A9 NFE2L3 LNX2 PIGW ACTMAP DPP10 NPIPA3 APOBEC3A CHST14 PLIN2 ZMYM3 DBR1 MMAB SAMD9 ZNF629 GLCE ZNF506 DBT DUSP11 LDAH CX3CL1 SERTAD3 DACT2 POGLUT1 MSANTD4 SEC24C PRPF18 UXT DCAF11 WFDC9 SLC9C1 CFI ZBTB7B ATF2 ART4 KPNA3 ANK3 GBP1 ZNF451 ZACN ISY1 COL4A5 UAP1 SDHAF1 YIPF7 CHMP7 PRDX5 RNF113A ADCK2 GRIA4 PEX19 REPS1 MAMDC2 OAZ2 TMEM178A ARMC1 ZMAT5 BEND5 ALDH3B2 PPFIBP2 C1orf226 PLK5 BRPF1 GJB7 TRIM35 TRIM32 SPPL2B NOL12 OGFRL1 NRIP1 UTP14A SLC22A8 COPB1 ZNF701 RBM48 RAB11FIP2 GFRA2 HUS1 PIK3C3 PCDHGA12 MBNL2 PAX6 IGSF22 ZNF311 OR10A2 TSPYL6 LAYN HYOU1 COPS3 OSBPL1A ARMCX2 ZNF98 ELL3 HS1BP3 PSMD2 POU2AF3 RSAD1 CAV2 AK2 ZSCAN22 RELA TBC1D3L RNF222 PFKM IFIH1 ZNG1B BCL10 ZNF593 HSD17B2 TLR3 MISP3 GLIPR1L1 ASB9 NUDT16L1 TRAPPC2L NRN1L C14orf180 CRYBG2 ZMYND15 PRR36 PRB3 ADH6 MRPL28 TGM1 DDX49 UBQLN1 YPEL5 PLAAT5 PJA2 TMSB4X CWH43 SIX5 ANKRD9 TMEM191B VILL FAM237B PDC DBP ZNF547 MRPL46 NAA80 BTN3A2 SGK3 APOL2 SMIM3 MYL12B MZF1 CD160 TPRN SCRN2 TMEM209 PCDHGA2 AJUBA FAM229A UPB1 TBC1D22B PIGP IPO8 AQP11 ZMIZ2 RNF13 TMEM240 PCF11 TET2 SPTY2D1 CRLF1 SSR3 FMOD RLN1 UQCC3 HSPBP1 HMG20B RNPEP CBX6 STAU2 IL17C TP53BP2 PLXNB2 RAB40A HDDC3 ZNHIT6 SLC46A2 ERCC4 PHF8 HERC6 MTMR1 GPR82 OR51I2 DACH1 TRMT1L TFB2M TNNT1 CNDP1 CNTNAP3 TMEM61 PRDM5 PSMC2 ARPP19 COPS6 BPGM STPG3 CP LRRC57 ZNF304 PELI3 RAB13 ZNF200 N4BP2L2 ISYNA1 OVGP1 KIDINS220 SPDYE2 MAMDC4 OPN3 CALR WDR54 DTX3L NSFL1C GCA RALGAPA1 MED31 GNMT SCRIB MRPL53 STK16 PLXNB1 CPO METRNL FAM24B ITPRIPL1 ZNF414 LENG1 SYCP1 ZNF700 TMEM222 CCNK ZNF584 TRIM68 KCNA7 WFDC2 COQ6 NBPF20 POLD4 ARMC8 GET3 GFM2 MBD4 SGTA MXD4 ZNF76 WDR31 VTI1B SHMT1 TBCE LYPLA1 VEZF1 FBXL8 GAMT INTS14 WDR77 ATG5 KEAP1 ASB7 ZDHHC9 PRSS38 HYCC1 SIAE EQTN KRABD3 DRG1 PGLS PFDN1 FADS3 MST1 PPP1CB IGFLR1 BCL3 C11orf71 CAB39 GALE SLC35B4 SC5D NPNT POLR2A SQSTM1 PPIP5K2 NAXD LAMP1 OR52E5 KDM8 PRH2 SF3B5 ZNF660 EIF5A DTX3 FBXO7 CACNB1 PPM1K RGR FUCA1 RDH10 TPRG1L ZNF777 PSEN2 PPP1R2 CHD4 CYP2R1 ATP23 GRINA C1orf167 EPHX2 SLC35B1 PRMT5 IRF1 GSTO1 NBEAL1 STXBP2 SERPINB4 TP53TG5 SPG11 GRWD1 MPP4 SLC36A1 SMIM10L2A ZNF772 NATD1 KRT81 UBE2V1 QSER1 GARIN5A ABCA13 GPR88 POP4 DHX37 HPS3 SLC25A23 QDPR PHF10 DUSP19 EPHA4 HIGD1C PDZD8 NCKAP1 CUL3 CXXC1 NKAIN4 TOR1AIP2 SERF2 EPCIP OR1L6 POLR3K ASZ1 EPCAM PBXIP1 PPID TTC12 ERMAP ROGDI IFI30 BBS1 ASB12 ACP2 HOXB2 AMBN SEC31B GLRX2 ENPP4 ZNF691 ZCRB1 CPPED1 CRHBP S100A14 RBP1 RAB1B MED23 NHLRC4 RTL6 AOC1 HECTD2 PIP AKAP5 KRAS SMIM1 UGT2B15 RPGRIP1 TANC1 TK2 STUB1 CACNA1H TMEM63B ZNF623 KCNIP1 PDZRN3 B9D2 PDIA6 IMP3 TIAL1 ZBTB33 TTC39A WDR55 STXBP6 AIRIM B3GALT1 DHDH PRICKLE4 C2CD4C MTMR14 DTD2 CTSA FBXO21 RPS27L PRSS51 IFRD1 ATMIN ITFG2 TYW2 ADHFE1 DRAP1 PPP1R3F STAP1 ZNF385C HELZ2 TMEM115 EXOC1 GFM1 OCEL1 PVALEF NDUFS2 TNNI1 ZFYVE16 CMYA5 NFE2 EIF5AL1 ODC1 EDDM3B HUWE1 RHBDD2 OPRK1 PLAAT1 C3orf18 PTGDR2 CNOT4 NR2C2 PITHD1 ZNF490 PDPK1 OTUD3 KBTBD3 UGT3A2 C1QTNF6 DPM2 ARVCF SDR42E1 PFKFB1 SUPT7L TMC3 CDHR5 SLC39A3 GLOD4 ZNF395 TMEM254 TMEM33 MRPL10 AP1M2 MRPL55 NUP37 HILPDA C5orf47 MFSD2B SWT1 SLC22A17 CREM MGP GP6 NPHP1 TAF9 ZNF664 SETD1A ZNF525 KCTD21 RUNDC1 GUF1 MYL11 TTC31 RGS14 WFDC6 KAT14 TBC1D7 CHM CSTB STRA6 DNLZ POLR2D BBS10 ADAMTS16 TIMP4 RASSF6 YTHDF1 CCDC33 MDH1 TRIM56 HNRNPC CAPN1 UBE3B ARL5B TXNIP LHFPL7 PRUNE1 ZNF697 YTHDF3 ARL2BP KRT15 UHMK1 DYNC2LI1 FBXW9 THOP1 SPESP1 STOX2 ZKSCAN8 PRR13 ZNF221 MYORG MYOZ1 HGS AZGP1 RDH5 TP53INP1 ZNF419 MPPE1 RSL1D1 SERINC4 CRB3 CCHCR1 NFRKB ZNF627 LNP1 MAP1LC3B ALKBH4 WIZ
Column: 41593_2026_2432_MOESM2_ESM.xlsx-Supplementary_Table_4-Unnamed_62

Paper: PMC13724278 (part 7 of 12)
